Gene lists read by software from the paper's tables and supplementary files (Rummagene). Names were converted to human gene symbols, whatever the organism studied; row order is not kept.

Genes (23): SERPINF1 MMP7 PRKCZ ID2 PTGS2 PPARG VANGL2 TP63 CD9 AXIN2 DKK3 PADI2 PROM1 VEGFA ALDH1A1 DKK1 CD200 NANOG TGFBI SMAD7 HOXA5 FOSB CXXC4
Column: 41388_2021_1973_MOESM2_ESM.xlsx-Sheet1-Supplementary_Table_1_Primers_for_Q-PCR
Caption: was used as an internal control. The primers used were listed in Supplementary Table **1**  Supplementary Table 1

Paper: PMC8484012
